Gene lists read by software from the paper's tables and supplementary files (Rummagene). Names were converted to human gene symbols, whatever the organism studied; row order is not kept.

Genes (87): NDUFAF2 NDUFS4 NDUFB10 NDUFA8 NDUFC2 NDUFA9 UQCRFS1 ACAD9 NDUFB4 ATP5ME UQCR11 NDUFAF5 NDUFV3 NDUFA6 UQCRH ATP5F1A COX5B COX7A2L COX7B PTCD1 NDUFA7 ATP5F1C SDHD UQCR10 NDUFC1 COX6B1 NDUFS3 SDHA NDUFA13 SDHB COX6C COX6A1 NDUFA12 NDUFAF3 ECSIT COX7C UQCRC2 NDUFA1 NDUFB9 NDUFV1 ATP5F1B NDUFB6 NUBPL COX8A NDUFS8 NDUFS2 FOXRED1 NDUFAB1 UQCRC1 NDUFAF6 UQCRQ NDUFB3 ATP5MC3 UQCRB NDUFA5 NDUFAF1 NDUFA10 ATP5MC2 NDUFB2 NDUFS1 COX5A ATP5MG COX4I1 NDUFAF4 NDUFB7 NDUFB1 NDUFB5 NDUFA2 ATP5F1E NDUFA3 SDHC ATP5F1D NDUFS6 NDUFB11 ATP5PO ATP5PF NDUFS7 NDUFS5 ATP5MC1 NDUFB8 ATP5PD ATP5IF1 ATP5PB NDUFV2 NDUFA11 CYC1 ATP5MF
Column: pone.0242364.s012.docx-0-Gene_ID; pone.0242364.s012.docx-0-Gene_Name
Caption: 419 asthma were used to evaluate differences in ETC respiratory complex gene expression (Supplementary **S10 Table**)  Differences in gene expression by asthma status for protein-encoding genes involved in the mitochondrial electron transport chain.The analysis was performed in SAPPHIRE participants with and without a diagnosis of asthma.(DOCX)  Click here for additional data file

Paper: PMC7688161
